Paper: PMC8238510
Gene lists read by software from the paper's tables and supplementary files (Rummagene). Names were converted to human gene symbols, whatever the organism studied; row order is not kept.

Column: elife-66095-fig4-data2.xlsx-Figure_4D_qPCR_assay-Target_Name
Caption: Numerical data for D
Genes (13): PDE4B PDE4D PTGS2 NR4A2 PDK4 SIK1 INSL4 GAPDH CPS1 TM4SF20 NR4A3 NR4A1 PDE10A

Column: elife-66095-fig4-figsupp2-data1.xlsx-LKB1_KO_qPCR-Target_Name
Caption: Numerical data for bar graphs
Genes (5): INSL4 PDK4 CPS1 GAPDH NR4A2

Column: elife-66095-fig4-figsupp1-data1.xlsx-Figure_S5_dnCRTC_targets_qPCR-Target_Name
Caption: Numerical data for bar graphs
Genes (13): PDE4B PDK4 PDE10A GAPDH INSL4 ID1 PTGS2 PDE4D NR4A1 CPS1 SIK1 NR4A3 NR4A2
